Paper: PMC12093323 (part 1 of 2)
Gene lists read by software from the paper's tables and supplementary files (Rummagene). Names were converted to human gene symbols, whatever the organism studied; row order is not kept.

Column: BNEO_NEO-2024-000243-mmc2.xlsx-Sheet1-Corr_CD38; BNEO_NEO-2024-000243-mmc2.xlsx-Sheet1-PROMO_TF; BNEO_NEO-2024-000243-mmc2.xlsx-Sheet1-CoMMpass_664
Genes (45): HOXD10 AHR FOXP3 FOXA1 RARA USF2 CEBPA TP53 GATA1 NFKB1 IRF1 PENK STAT4 EGR3 THRB TCF4 RARB NFATC2 AR TAF13 STAT1 ESR1 E2F1 HOXD9 VDR RBPJ ETFB NR3C1 HNF1A ATF3 ATF1 RXRA LEF1 ETFA ELK1 IRF2 WT1 POU2F1 SRY ETS1 XBP1 ETV4 GCFC2 ETS2 PGR

Column: BNEO_NEO-2024-000243-mmc2.xlsx-Sheet1-MM_MAQC-II_553
Genes (43): AHR TP53 ETS1 EGR3 STAT4 PENK FOXP3 ETFB ETV4 POU2F1 PGR RARB HOXD10 ELK1 TCF4 ETFA USF2 AR ESR1 ATF1 RXRA STAT1 CEBPA HOXD9 RARA VDR HNF1A IRF2 FOXA1 ATF3 WT1 NFKB1 GATA1 RBPJ THRB NR3C1 IRF1 ETS2 LEF1 E2F1 NFATC2 XBP1 TAF13

Column: BNEO_NEO-2024-000243-mmc2.xlsx-Sheet1-MM_Mulligan_264
Genes (44): RXRA WT1 RARA ETV4 IRF2 IRF1 USF2 ETFB TCF4 EGR3 E2F1 ATF1 HNF1A HOXD10 ETS2 XBP1 PGR FOXA1 GATA1 FOXP3 ATF3 ETS1 AR POU2F1 NFATC2 ESR1 SRY ETFA HOXD9 STAT4 RBPJ RARB NFKB1 AHR PENK TAF13 CEBPA NR3C1 VDR THRB ELK1 LEF1 TP53 STAT1

Column: BNEO_NEO-2024-000243-mmc3.xlsx-Proteom_all_lines_CD38i_v_scri-Gene_names_primary; BNEO_NEO-2024-000243-mmc3.xlsx-Proteom_all_lines_CD38i_v_scri-Gene_names_primary_1
Genes (874): HACD3 TMEM87A SLC38A9 SGPL1 YES1 EMC7 CD70 SLC25A5 FADS2 STK10 LMAN2 TMEM259 COX6C SLITRK1 FZD6 STEAP3 LY9 BPNT2 AP2A2 TMEM87B CISD2 SEC61A1 EMP3 SLC12A9 NOTCH1 NOMO1 SLC7A11 CD33 LRRC26 TMEM41B TMEM237 IFNAR1 VKORC1L1 EMC10 ALG3 APP TOR1AIP1 NOMO3 TMEM201 UNC45A ITGB7 TMED10 BMPR2 MSN KCNAB2 BROX MTDH TMC6 HCLS1 TCIRG1 MAGT1 EBP PLXNC1 VDAC3 HACD2 ABCB7 SFXN1 TMED2 KCNA2 SPN SFXN3 GPAT3 MFSD6 FASN IQGAP1 B3GAT3 RAB5B PECAM1 ESYT1 TNFRSF17 NDUFA13 ABCB1 PPM1L SLC31A1 MCAM PIP4K2A LMF2 ICAM3 FAM234B F11R EFHD2 TLR6 CYBA INTS1 HERPUD1 RFT1 ALG6 CHST14 FAM174A PNPLA6 RTN4RL2 ROBO1 SLC23A2 SNTB2 MFGE8 ATP1B1 CD37 EHD4 SERINC1 ADCY3 PTPRG MPC2 NDUFB1 SLCO4A1 PLXNA1 LPCAT1 RAB3D ATP7A SLC25A12 IFNGR1 APMAP RAB1B LGALS1 CDS2 NCAM1 FKBP8 MGST3 MAN1B1 UBIAD1 FCER2 SLC22A5 STING1 CD99 SLCO3A1 SLC35E1 TMEM126B RNF5 DIAPH1 SLC7A6 IGSF8 MGAT1 CDC50A UBR4 CXCR4 UXS1 LDLR TXNDC11 WFS1 ALG2 GPR180 TAP1 ERGIC3 TM9SF3 RMP64 RAP1B TGOLN2 SACM1L ATP2A2 BTN3A1 SMPD4 NECTIN1 PREB SLC25A10 EFCAB14 SLC6A9 GLG1 HSD17B12 CCPG1 ATP8B2 NECTIN2 MTX1 BTN3A2 PIGK KIDINS220 PLXNA2 SCAMP1 SIGLEC9 SCAMP3 SLC39A7 SLC16A1 CD109 AGRN GGCX MTCH2 SLC25A11 CPNE1 CD44 CLN6 GPAA1 SPCS1 SLC26A6 STX11 SPTLC1 MUC21 NRCAM TRPM7 ELFN2 SLC33A1 TMEM115 DNAJA2 CERS2 TMEM205 SLC25A4 DMD CD38 PTPRC SIRPA PGRMC2 MOGS CUX1 KCNA3 SLC2A5 NRP2 SLC30A7 HLA-DPB1 CD48 ITPR3 EMC1 PTPRA MELTF PDCD6 ARL6IP5 LRRC8A DERL3 TMC8 ATP1B3 SORT1 SLC25A15 HLA-DRB3 SLC12A4 RRAS MGAT2 ADAM15 POM121C CAP1 SELENOI MGST1 YIPF2 SPCS2 ESAM SLC1A4 RPSA NDUFB4 MUC1 HLA-DRB1 CDH17 CPD GGH ELOVL5 CD63 LRRC59 INSR NT5E TIMMDC1 ESYT2 GALNT1 TFRC ITGA4 RER1 BST2 SEC11A CLDND1 AUP1 NAPA TMCO1 TMEM192 GLMP LAMP2 CANX PLPP3 RAB9A LRRC8C ADAM9 RRBP1 FDFT1 CHPF2 ELFN1 LMBRD2 STX4 TLR9 VDAC2 ITGB2 SLC43A2 SLC27A4 SELL KIAA0319L LY75 CADM4 TSPAN33 ATG9A RAB18 RAB11B ITM2C RAB35 C1GALT1 SLC38A5 TSPO TOMM70 JAGN1 ALG11 SLC5A3 ANO6 CERS6 TMEM94 ABCD3 SLC2A1 LAX1 SLC19A1 M6PR HLA-DPA1 SLC67A1 FNDC3A ATP2C1 PIGU CYC1 PGAM5 RAB8B SLC7A5 ERGIC1 CD74 ITGB5 NSDHL RASA3 SDC1 SLC29A1 EPHX1 ZMPSTE24 MTFP1 GNG5 SLAMF7 MT-CO3 HAVCR2 ABCG2 CCDC51 ERGIC2 VMP1 TIMM50 TPCN1 NCEH1 ERAP2 CLN3 PLD3 PODXL LRP8 SNTB1 CISD1 GNA13 SLC25A24 C16orf54 TAP2 FLOT2 CKAP4 PON2 DPAGT1 SLC44A1 RHOT1 TMX3 SLC30A1 MYORG SIGLEC7 KEL AP2A1 ELOVL1 PICALM SLC35B2 ERLIN2 ITGA6 B4GALT3 YIF1A STX7 CD99L2 CD8B ERN1 MAN1A2 CYP51A1 ATP6AP1 HM13 EMB CD58 CD300A SEMA4A HS2ST1 DDR2 TMEM165 PHIP NUP210 HLA-B CDIPT RTN4 SYK CEMIP2 FOLH1 BTN2A1 SLC25A19 TMEM109 SPTLC2 DNAJC1 RDX RAB33A LIN7C RFTN1 ABCD1 STOM PTPRM SSR1 TM9SF1 LSR MFSD11 CNTNAP1 TBXT GDE1 GXYLT1 RPN2 ICAM2 RAB5A NDUFB5 CD28 UBE2D3 SYNGR2 EMD ATP6V0A1 LYN ATP6V0A2 TM9SF2 TM9SF4 ORAI1 GPR107 CD320 CXADR SURF4 TMEM167A MYO1G ATP6AP2 CLCN7 ALCAM GPHRB ADCY7 MPV17 SFXN4 FAM234A CLIC4 TMED3 LILRB1 ITCH SLC25A13 ACSL3 CNTN1 SLC9A1 DHRS7B HLA-E LMAN1 SLC9A6 SPPL2B SLC35F2 TMEM106B SSTR3 ALG9 TMEM126A IL2RG PANX1 ZDHHC14 LNPEP EMC3 ABCC4 DSC1 FAM171A2 REEP5 CD40 HIGD1A NEO1 MGAT5 KRTCAP2 DLG1 DHCR7 ACP2 EFTUD2 ST14 CYB5R1 ITFG1 OSTC ATRN SLC39A8 RAB30 CCDC90B ANKH SSR3 CIB1 SLC12A7 LETM1 ST3GAL1 EVI2A RAB5C CHSY1 IL6ST NDC1 ATP6V0D1 ABCC1 FLVCR1 CD151 APLP2 IGF1R PODXL2 TM7SF2 TMED1 TOMM22 GALNT6 RRP12 SLC25A20 TIMM21 PRRT3 SCARB2 RAB8A SNAP23 FCGR2A CR2 ATP2A3 ICOSLG LRBA SLC7A1 KDELR2 VAPA ECE1 RMDN3 TMEM33 TMEM161A TOR1AIP2 KCNN4 IL27RA P2RX4 CPT1A SLC38A2 KTN1 HLA-A PIGG ENTPD1 RDH11 MT-ND1 TNFSF9 EFNB1 SPINT2 RACK1 TMPO SSR4 MTCH1 SLC37A4 GPR108 SLC25A40 PTPRK ALG1 BCAP31 HLA-DMB PDCD1 YIPF3 SLC20A2 SEC61G SEC63 SLC25A3 RHOA RHOT2 SPCS3 HLA-G GOLM1 ATP8A1 PLXND1 NEMP1 CCDC47 PTDSS1 ICAM1 JAG1 PLXNB2 PLP2 SLC75A1 TAPBP CLIC1 B4GALT1 SEMA4D PIP5K1A LCLAT1 SEL1L PROCR SYVN1 SCAMP2 ADGRL1 GOLIM4 MLEC TRPV2 CHST12 PARL SLC25A1 RAB29 SLC1A5 LAIR1 ADAM10 BCS1L SLC17A5 TMX4 RAC1 CD46 ATP13A1 ZDHHC5 SELPLG EHD1 AP2S1 GALNT2 FKBP11 ABCB8 SLC22A23 ANXA2 SLC39A14 HACL2 CNNM3 KIAA2013 ICMT HLA-C APH1A NCKAP1L GGT1 EVI2B TMEM63A LBR AP2M1 DSG2 TMEM245 GOLM2 FAM20B RTN1 PIGS CLCC1 FAS SEMA4B PACC1 TMX2 SLC26A2 NDUFB11 SLC16A10 CD4 BLTP1 C1GALT1C1 MILR1 PGRMC1 MT-CO2 SYPL1 ATP1A1 MIA3 SRPRB TSPAN4 SLC25A22 TRAM1 CNP NOC4L GLT8D1 CD276 SCARB1 CYB5B UNC93B1 ATL3 ITGA5 ATL2 CD86 PIGT UQCRFS1 SLTM SLC43A3 ALOX5AP TNFRSF10B SLC2A3 MARK2 IL1RAP S1PR1 P2RX7 TIMM23 STIM1 CCR10 DCBLD1 TSPAN14 HSD17B7 EPCAM SEMA7A CANT1 SGCE IGF2R S1PR4 TEX10 DNAJA1 PIGN FCGR2B BTN3A3 BSG RAB27A LRRC8D IKBIP SLC25A32 LRRC4C ODR4 ATAD3A P2RX1 SLC6A6 PRKD2 MT-ND4 TMEM263 ATP5MF CNNM4 GYPC YIPF1 CLPTM1L SLAMF6 NCLN YTHDF3 TMEM214 ERLIN1 CDC42 SLC9A9 CD47 ABHD16A ABCC5 ENPP4 DAG1 SLC43A1 RNF149 SLC29A2 S1PR2 NDUFB3 SLC46A1 PRNP PLXNA3 SUN2 FN1 MFAP3 SLC12A2 CRTAP ATP2B4 DCXR ITGAM RHEB GAPVD1 SLC25A17 SUN1 SLC5A6 FLOT1 TNFRSF10A MET ITGAV PRKAR1A IL10RB ALG5 MANEA TMED5 LAMP1 PEX11B RPN1 CHRM3 CLPTM1 OPA1 HLA-DQB1 STS TMEM97 SLC3A2 FOXRED1 SLC35F6 P2RY8 NRAS SYNE3 UBE2J1 SPNS1 ITGB1 TMED4 ANTXR2 MBOAT7 ITGAL FCRLA SLC39A6 HVCN1 NDUFB6 OXA1L CD9 DPY19L1 ENPP1 CCR1 DPM3 SRGAP2 GNG7 CD53 PEX3 QSOX2 MBOAT1 TMEM51 DERL2 ST3GAL6 NPC1 VAMP8 SLC4A7 NCR3LG1 MFN2 TMX1 ATP1A3 NCSTN GPC6 LPCAT2 MAN1A1 FAR1 ADAM22 EPHB2 MPZL1 NOTCH2 TM7SF3 KDELR1 COX15 NAGPA AGPAT3 NPTN RHBDF2 CYBC1 SLC25A6 ABHD12 MRS2 TECR DAD1 SLC20A1 TMED7 SCRIB RUSF1 IMMT HLA-DRA PIEZO1 STT3B XK MT-CO1 RHOG MIMS1 TMEM43 NNT TNFRSF18 ATP5MK PVR HLA-DQA1 STT3A NOB1 SLC1A3 VDAC1 ITGA3 SLC38A1 TMED9 TNFRSF8 LILRB4 ROR1 ATP2B1 GALNT7 AGPAT5 AP2B1 MGAT3 ERMP1 ICAM5 SEC11C ATXN2L ACSL4 SLC4A2 TMEM70 ATP11B SLC39A10 COX7C SEC61B CALHM6 SLC38A10 SEC22B CD59 DDOST DHCR24 STX17 PCDH1 AMFR AFG3L2 PTPRJ SLC16A3 ERAP1 ATP13A3 PTPRF HLA-DRB4 MAN2A1 ADAM17 ATP11C CYBB DERL1 CADM1 SOAT1

Column: BNEO_NEO-2024-000243-mmc3.xlsx-Proteom_all_lines_CD38i_v_scri-Protein_x
Genes (459): ATP7A CCR10 SPCS3 CEMIP2 SPNS1 HACD3 BTAF1 ABCD1 ALG2 PREB TSPO STK10 DERL2 CERS2 BMPR2 RTN4 RAB9A MGAT2 RHOT2 SURF4 MPC2 NRP2 BROX ACSL3 PVR PANX1 ALG9 RRP12 OXA1L CADM4 CD70 SNTB1 LYN CD44 RPN1 ERMP1 ICAM2 TOMM22 MLEC BST2 ABCG2 RTN1 MT-CO3 LY75 SGPL1 SLC43A2 S1PR1 MBOAT7 BPNT2 VDAC2 HM13 GPC6 SDC1 RHEB SLC31A1 SELL CAP1 SPCS1 RAB18 YIF1A YIPF1 NOB1 TRPV2 CD109 MFGE8 OPA1 MAGT1 TIMM21 GNA13 SLC46A1 MGAT3 EMC3 CD33 ANXA2 PGAM5 PIGK CMC2 ATP6V0A1 PON2 MTX1 RHOA MUC1 TFRC APLP2 RFTN1 EMB TAP1 EVI2A P2RX1 FADS2 AP2S1 CIB1 TECR PHIP GNB1 KCNA3 SELENOI KTN1 AP2A1 RDH11 GLMP LRP8 HACD2 VMP1 MILR1 DERL3 PTPRM CD276 RER1 ITCH ERAP1 KCNN4 SPCS2 PPM1L PTPRA GDE1 ANO6 CD151 RFT1 ELFN1 SLC25A15 EMC10 CD9 SEC63 DSG2 DCXR NDC1 MPV17 FLOT2 LDLR HLA-DRB3 P2RX7 MPZL1 CLN6 EFHD2 IL2RG FCRLA YIPF2 CD53 TLR6 ICAM5 CHPF2 GPT GOLM1 ATG9A CR2 RRBP1 ALG6 STX17 LAIR1 MGAT1 AUP1 JAG1 FLOT1 AP2B1 LBR CYB5B CD37 ICAM1 YIPF3 ICAM3 FZD6 PLPP3 STIM1 SLC30A7 CLN3 RMDN3 STING1 SLC37A4 CD38 ADCY7 VAMP8 NPTN CD47 RAC1 IGSF8 TAPBP TRPM7 HLA-DPA1 ICMT STX11 MTDH WFS1 PLD3 LMAN1 COX15 PIGG MGST1 PTPRF RHOT1 LSR AGRN ATP5MK DLG1 DDR2 DPM3 SUN2 ARL6IP5 NPC1 MTCH2 FKBP8 LMAN2 ERN1 STT3A CDIPT C6orf58 VDAC3 EPCAM TMEM259 MGST3 HLA-DPB1 CCPG1 P2RY8 FCER2 QSOX2 CD59 ITPR3 CLDN1 F11R TMED9 PIGS DMD B3GALT4 CKAP4 NOMO1 HVCN1 AP2A2 TBXT ROBO1 OSTC TLR9 ICOSLG CISD1 HCLS1 CLCN7 MARK2 MET ESYT2 SYNE3 TMCO1 MUC21 ROR1 RHOG STOM EVI2B TMX3 UXS1 NAGPA CERS6 MFN2 CD320 SLC26A3 CPT1A EMD CPNE1 CLIC4 XK EMP3 PEX3 MYO1G CMC1 SACM1L SGCE RACK1 RAB30 GGT1 PODXL PTPRC TMED5 PRRT3 MTCH1 APMAP MT-CO2 S1PR2 ERAP2 REEP5 CCR1 MOGS PTPRK ZMPSTE24 SLC25A10 ATP6AP2 TIMM50 SLC25A32 JAGN1 EGR4 TMX2 RAB8A RAP1B COX7C SIRPA CLIC1 ATRN CNTN1 PARL TIMM23 IGF2R MFAP3 P2RX4 IKBIP ST14 STS GPAA1 UBR4 CD86 TMED1 ADAM9 PTPRJ ABCB7 PLP2 NEMP1 CNNM4 S1PR4 CANT1 LAMP2 RNF5 CD58 RMP64 DSC1 CD28 VAPA ALG1 ABCC5 SRPRB ENPP1 RRAS PECAM1 ENPP4 SSR3 SUN1 RASA3 MCAT ALG3 TPCN1 RAB35 FOLH1 LMF2 SORBS3 MFSD6 GGH RAB29 TAP2 MCAM KCNA2 SLC44A1 EPHB2 AP2M1 CD48 STX7 SFXN3 ANKH ITM2C NRCAM SLTM SOAT1 EMC1 TMED4 LRBA SFXN4 HLA-DRB4 TMX4 TMC8 CDC42 TMED2 EHD4 CD4 ADCY3 LIN7C DDOST ALCAM LY9 CD8B GRIK4 NEO1 DERL1 AMFR RAB5A HACL2 CDS2 SYVN1 MYORG PDCD6 SNTB2 IGF1R NCLN BCAP31 PROCR PIGT SLC33A1 LAMP1 NOMO3 PIGN SCRIB CISD2 TMC6 ALG11 RAB8B FAS MTFP1 MANEA FN1 EMC7 DAG1 NCAM1 ABCB8 SLC30A1 SYPL1 TMX1 ABCD3 EFNB1 VDAC1 RAB5B ABCC4 MRS2 STT3B RAB5C EBP SLC1A4 MT-CO1 LAX1 NCEH1 RAB3D CD99 SFXN1 CRTAP TMED7 DAD1 ODR4 CNNM3 RPN2 TEX10 CADM1 CLCC1 ESYT1 NOC4L PDCD1 RAB1B NSDHL ECE1 HEY2 GPAT3 PTPRG APH1A PIGU COX6C EHD1 CD63 PCDH1 GOLM2 DHCR7 ALG5 TRAM1 TMED3 CXCR4 ESAM INSR STX4 LETM1 ACSL4

Column: BNEO_NEO-2024-000243-mmc3.xlsx-Integrated_proteomics_RNA-seq-Gene
Genes (1000): HLA-DMB SLC19A1 CR2 ALG9 CHST12 CD44 SEC22B RRAS YIF1A ALG1 ALG6 SYNE3 PDCD1 PLXNB2 DSG2 ENPP1 BSG SPG7 FAM171B LNPEP ELFN2 SLC6A9 SLC25A40 DPY19L1 SFXN3 JAM3 MAN1B1 PTDSS1 SLC23A2 TMEM63A NECTIN2 IKBIP TMEM132A CNTNAP1 APH1A IL2RG ITGB5 SPINT2 MAGT1 CHRM3 XK CD40 BPNT2 ATP6V0D1 ENPP4 ADGRE2 ITCH ATL2 HLA-DPB1 S1PR2 ALG3 MT-CO1 EFNB1 ERN1 TRPC4 SLC33A1 GGH C1GALT1C1 IL1RAP LMAN1 TMC8 DNAJA1 P2RX7 TSPAN33 SIGLEC7 RTN1 TM9SF1 CD99 GPAT3 HSD17B12 PLXNC1 SLC25A15 ENTPD2 SERINC3 MGAT4B PCNX3 SRPRB LBR HACD2 SFXN2 IL17RA MELTF CD38 ESYT2 ARMCX3 ST8SIA4 AGPAT5 ATRN PTPRK ERGIC2 HS2ST1 RMDN3 ABCB7 ATP11B SNAP23 SLCO4A1 F11R CD46 ABCC1 PDCD6 NOC4L RDH11 SLC4A7 RTN4 NCKAP1L PLD4 TSPO KRTCAP2 TMEM87A SIGLEC9 LPCAT2 LY9 ATP6AP2 TMPO ERGIC3 CACNG8 ADGRL1 ADAM10 ICAM2 MOGS PRRT3 AP2M1 SLC22A5 ESYT1 CDS2 CDIPT DPM3 ITGA6 FAM234B JAG1 HM13 FAM174A ANTXR2 MILR1 ALCAM RAB8A MT-ATP8 HLA-DRB1 ANO6 EXTL2 ESAM ADCY3 STX11 RPN1 MARK2 COX6C NEMP1 GALNT7 ATP6AP1 ADAM15 AGRN FLVCR1 YPEL5 MT-CO2 EPCAM KCNA2 IGF2R PLP2 MGST1 SCARB2 SDHD KCNA3 SEC11C TMX2 CCDC51 CNP LAMP2 GDE1 CERS2 BMPR2 MFSD6 TMEM201 PIGU PODXL2 SV2A GYPC SELL LIN7C INTS1 MGAT5 ALOX5AP CAMK2D SLC15A4 RRP12 SLC43A2 RDX TMED4 SLC35E1 ERAP1 LMAN2 FCRLA CYBA MUC1 MUC21 AP2B1 TAP1 CYSLTR1 ACP2 SOAT1 CLCC1 HLA-B SLC39A7 GPR180 ICMT SLC30A1 STX7 EDEM1 ST6GALNAC4 SIGIRR CYP51A1 RAB3D CD70 CANT1 QSOX2 TMEM41B SLC12A9 RAB33A PROCR FOLH1 GOLIM4 BTN3A3 STEAP3 SLC25A22 EMC3 SPCS1 CCDC90B C16orf54 TIMMDC1 NCEH1 APMAP DHCR24 DEGS1 MBOAT1 SLC9A6 ATP1A3 IRAG2 RAB1B PTPRF FUT6 TNFRSF17 DSG1 SUN1 KIAA0319L MYOF RRBP1 LYN LPCAT1 SEC61G FAR1 ATP11A SLC46A1 PIGS TMEM209 MGAT2 RAB5A STX17 TM7SF3 CD74 SLC35A1 SLC9A9 ERLIN2 BST2 NUP210 DAD1 HLA-DRA HLA-A EHD4 DCBLD2 CUX1 CNNM3 TOMM22 MANEA IL6ST EMC1 NECTIN1 SMOC1 SLC25A6 GNG7 ADGRG6 MLEC BTN2A1 SFXN4 TMEM63B NCR3LG1 GXYLT1 BCS1L SFXN1 TM9SF4 SLC25A24 SDC1 SORT1 SLC25A1 YIPF4 AMFR GALNT1 PEX11B NENF ANXA2 NDUFB11 TMEM205 CD53 ROR1 ELFN1 TMEM43 TMEM214 DAG1 CISD1 CALHM6 PGAM5 NDUFB3 ENTPD1 ADCY7 PIGK SLC25A32 RFT1 NPC1 PLD3 MCU NRAS EVI2B CPNE1 MTDH SYPL1 GALNT10 VDAC3 APLP2 CD63 SMPD4 FAS MT-ND5 RNF5 MFN1 SLC6A6 EVI2A DIAPH1 RAB27A ICAM1 PGRMC1 ST3GAL1 TPCN1 DDR2 GGCX ATL3 VKORC1L1 UNC93B1 MT-ND4 NOMO3 TMEM106B ZDHHC14 SLTM SLC19A2 TM9SF3 CD177 CRTAP RUSF1 XPR1 PECAM1 ITGA5 CDC42 KEL UBR4 BCL2 SELENOI SCAMP1 SLC29A1 SLC38A9 SYK PLXND1 HLA-DQA1 YIPF5 TMEM126A TRPM7 FADS1 LY75 LAMP1 GPC6 LAIR1 ATP1A1 LYSMD3 CD99L2 SPCS2 FADS2 DERL2 CIB1 FCER2 SLC27A4 MT-ND1 P2RX1 PTPRA MFGE8 VAMP7 FZD6 PIGN ITGAM RER1 YES1 MANEAL DCBLD1 TMEM62 CHPF2 HERPUD1 LILRB4 GLG1 FLOT2 ATP2B1 ANO9 NOMO1 M6PR SCD TMEM245 CISD2 NDUFB6 SLC1A5 DHRS7B ATP2A3 CHAF1B SLC20A1 PPM1L ABCD1 ELOVL5 NPTN SLC35B2 PLPP3 AGPAT2 AUP1 SLC20A2 CEMIP2 SYNGR2 ADAM22 GNA13 LRRC59 PTPRM RTN4RL2 KTN1 PARL HLA-E SLAMF7 PRKAR1A SEMA4A PIP5K1A DHCR7 CNTN1 ABCG2 PANX1 IL10RB SLC26A2 RAB5C PLXNA2 SLC2A3 SLC25A13 B4GALNT1 CXADR SLC75A1 SLC38A1 ALG2 SPTLC2 SLC43A3 TOMM70 EMC7 PRKD2 SERPINE2 TMEM115 TMEM109 PTPRJ RHBDD2 VMP1 CD48 ATP2B4 NOB1 DNAJC1 RAC1 TAPBP TMX1 SPNS1 CD8B PHIP CDC50A SLC16A7 GPR108 CD320 TMX4 CXCR4 SLC29A2 SLC12A7 CCR1 ALG5 SNTB2 MSN CYBC1 TMED7 VAMP8 PIGG SLC35F6 LPL HLA-DQB1 RFTN1 EFHD2 ALG11 TMED5 RAB9A IMMT SYVN1 GNG5 MFSD11 ORAI1 NNT RHOT2 LPCAT3 COX20 VDAC2 LMF2 NOTCH2 ERMP1 ATP1B3 SRGAP2 SLC12A6 SLC39A8 SLC39A6 LRRC8A PNPLA6 MAN1A2 MFN2 NRCAM ATAD3A P2RX4 ATP7A SLC5A3 TMEM161A ATXN2L CD28 RHOA SLC12A4 LDLR FOXRED1 MRS2 TRAM2 MYO1G RHOT1 UBIAD1 CLDND1 TMEM51 SLC39A10 KCNN4 ABCC5 PEX3 SLC25A12 GALNT2 IL21R GOLGB1 SSR4 ERGIC1 FAM162A GLT8D1 NAGPA MAN1A1 IER3IP1 LRRC26 NAE1 CLIC1 SEMA7A BCAP31 IGF1R ADAM9 HLA-C CERS6 TOR1AIP2 ANO10 RAB35 COX7C STT3B PICALM PTPRC SPCS3 MMP15 CD47 ATP5MK CAP1 ELOVL1 PIGT SEL1L MPZL1 YIPF2 IFNAR1 GLMP ODR4 ACSL4 FLOT1 NCAM1 LRRC25 MGAT1 NCLN BTN3A2 ATP13A1 CDH17 BLTP1 SLC3A2 RACK1 FNDC3A GPR107 PREB CYB5R1 TLR6 ABHD16A TMEM63C NEO1 OXA1L ICAM5 ZMPSTE24 TRPV2 PLXNA1 SLC2A6 SLC8A1 TNFSF9 CPD ITGAL RPN2 ADAM17 GALNT6 IL27RA TM9SF2 ATP8A1 LSR RAB29 EHD1 SEC63 NDUFB5 YIPF3 AP2A2 GPHRB TMEM126B ITGB1 TMEM237 PIP4K2A SSR3 CLEC7A SCAMP3 B4GALT7 TMED9 SLCO3A1 ITGB2 LAX1 ADCY6 GPR55 WFS1 RAB8B ABCC4 CADM1 SPN STT3A HLA-DRB4 ROBO1 EPHB2 SCARB1 INTS2 STING1 ERLIN1 C5AR1 IQGAP1 TMEM259 EFCAB14 PIEZO1 TOR1AIP1 MBOAT7 TMEM87B LRP8 SLC25A4 NDUFB4 DLG1 VDAC1 RAB5B UXS1 TECR TMED10 TIMM23 SLC30A7 SLC67A1 FCGR2A S1PR1 RMP64 KDELR1 LRRC8D RPSA C3AR1 PCDH1 TMEM263 TMEM192 TEX10 FKBP8 VAPA CNNM4 FKBP11 S1PR4 TMED2 LCLAT1 SEMA4D DDOST ITGA3 FN1 DERL1 AFG3L2 MPV17 RAP1B RHOG FCGR2B HCLS1 SURF4 SCRIB ARL6IP5 SLC25A10 MTCH1 SLC4A2 SLC16A3 SEMA4B TMEM97 EFTUD2 MYADM SLC5A6 SLC17A5 SLC2A1 SYTL1 CD37 TMC6 C1GALT1 RAB30 REEP5 TMED3 ATP2C1 TPST2 MGAT3 SERINC1 STX4 TMEM120A SLC1A3 UNC45A ABCB8 RECK SLC31A1 POM121C SLC7A1 TRAM1 CHST14 PHKA1 KCNAB2 MET SLAMF6 TMCO1 TGOLN2 MCAM TMX3 SIRPA CCR10 ATP8B2 TAP2 NT5E YIPF1 CD109 TNFRSF10B SLC25A20 MIA3 XXYLT1 CANX CKAP4 PLXNA3 HACD3 TMEM70 ICAM3 GAPVD1 ERAP2 CYC1 TNFRSF8 TXNDC11 IFNGR1 SLC35F2 KDELR2 AOC1 TFRC DPAGT1 SCAMP2 MAN2A1 TIMM21 LGALS1 TLR9 ITGB7 NAPA RELL1 YTHDF3 PVR ATP5MF SLC16A1 DMD NSDHL SEC11A SPPL2B MIMS1 CD59 SGPL1 SSTR3 HLA-G CD9 CD86 AP2A1 SEC61B CD58 DGAT1 NCSTN TMED1 ST14 GGT1 INTS5 IGSF8 STOM ABCB1 TMEM167A KIAA2013 FAM171A2 HSD17B7 TMEM94 DERL3 ATP2A2 SLC9A1 ATP13A3 TCIRG1 CD151 P2RY8 ATP6V0A2 CCPG1 SLC38A5 SPTLC1 MTX1 PTPRG HAVCR2 FASN LILRB3 STK10 NDUFB1 SLC7A5 OPA1 HLA-DRB3 ACVR2A GOLM2 LRRC4C MGST3 B3GALT6 B4GALT1 LRBA PRNP PACC1 CLIC4 LMBRD2 STIM1 FAM20B CLCN7 SELPLG ABHD12 JAGN1 SSR1 CYBB PODXL SLC25A25 DSC1 DNAJA2 ECE1 BTN3A1 GOLM1 MT-CO3 NRP2 CLN6 EMB APP PGRMC2 AGPAT3 ANKH NOTCH1 SLC12A2 ITPR3 SLC7A11 ITGA4 RASA3 SLC2A5 RAB39B SLC37A4 ATP6V0A1 CLPTM1 TLR7 MTCH2 SLC25A5 MYORG EMC4 INSR SUN2 CD4 TNFRSF18 CLPTM1L GNG10 SLITRK1 RAB18 RHEB RHBDF2 EMC10 LILRB1 GALNT5 ITM2C ADAM23 SLC38A2 CYB5B GNPTAB SLC25A42 TM7SF2 DCXR TSPAN4 EBP CD33 ST3GAL6 CLN3 GLCE SACM1L ZDHHC5 B3GAT3 RAB11B RNF149 HIGD1A LIME1 KIDINS220 ICOSLG SLC39A14 SNTB1 SLC22A23 SLC25A11 UBE2J1 EMD SLC38A10 ATG9A VKORC1 CD300A BROX MFAP3 NDC1 GPAA1 ABCD3 AP2S1 FDFT1 HACL2 SEC61A1 SGCE ITGAV MTFP1 SLC16A10 SLC25A3 SLC26A6 CPT1A ITFG1 SLC25A19 SLC44A1 NDUFB8 HLA-DPA1 NUMB KCNQ5 LRRC8C TMEM165 FAM8A1 TNFRSF10A ABCA7 CADM4 COX15 STS HVCN1 FAM234A SLC1A4 EMP3 TSPAN14 B4GALT3 VTI1B ACSL3 LETM1 EPHX1 SLC7A6 ATP11C OSTC MPC2 SLC43A1 LSP1 CHSY1 NDUFA13 UBE2D3 HYAL2 UQCRFS1 SLC25A17 SEC62 SLC35A2 SLC25A33 TMEM33 CD276 CCDC47 ULBP3 TIMM50 MFSD1 LRRC8B THY1 ATP1B1 PON2
